Paper: PMC4609447
Source: Rummagene, which extracts columns of genes from supplementary tables. Genes are given as human symbols even where the study used another organism, and not in the table's order.

Column: JOPH2015-396410.nxml--Growth_factors
Caption: driving the epithelialization involves a multiplicity of cells stimulated by serum growth factors (GFs) (**Table 1**)  Main growth factors involved in corneal epithelial healingEGFTGF-αKGFHGFIGF-1TGF β1/β2PDGFFGF-2NGF
Genes (5): EGF FGF2 FGF7 HGF NGF
